Source: Rummagene, which extracts columns of genes from supplementary tables. Genes are given as human symbols even where the study used another organism, and not in the table's order.

Genes (19): TREH TRPM2 ZNF143 MLPH ANO2 CRY2 SLC5A6 SYT13 ARHGEF10L CAGE1 EMC1 MYO10 TTC22 THAP8 GTF3C1 QSOX1 LEF1 ZNF132 RAPGEF5
Column: KEPI_20_2462898.nxml-Table_2-Gene_name

Genes (12): SEC14L4 ASF1B CYP2C18 SAMD4A ZNF132 TBC1D14 EHD2 HBE1 SLC12A3 LTBP3 TMEM132C TRPM2
Column: KEPI_20_2462898.nxml-Table_3-Gene_name

Genes (10): SRXN1 GAS6 ANXA2 ADRB2 MMP9 CIRBP DDIT4 ZNRF3 FN1 RBX1
Column: KEPI_20_2462898.nxml-Table_6-Gene_name

Paper: PMC11810098
